Paper: PMC5908786
Gene lists read by software from the paper's tables and supplementary files (Rummagene). Names were converted to human gene symbols, whatever the organism studied; row order is not kept.

Column: 41419_2018_Article_484.nxml--Name
Caption: is increasing evidence that RBPs could mediate the ability of lncRNAs to regulate gene expression**3**  Bioinformatics predicting RNA-binding proteins associated with lncRNA TUG1ENSG00000055917ENSG00000090905ENSG00000114416ENSG00000136450ENSG00000100403ENSG00000128191ENSG00000129245ENSG00000089280ENSG00000005007ENSG00000120948ENST00000356948ENSG00000073792ENSG00000063244ENSG00000092199ENSG00000141543ENSG00000187772ENSG00000182944ENSG00000136231ENSG00000155363ENSG00000066044ENSG00000159217ENSG00000131914ENSG00000135387ENSG00000151923ENSG00000100220
Genes (21): EIF4A3, PTBP1, FXR1, SRSF1, TNRC6A, EWSR1, ZC3H7B, DGCR8, IGF2BP1, FXR2, MOV10, FMR1, UPF1, U2AF2, IGF2BP3, HNRNPC, CAPRIN1, IGF2BP2, TIAL1, FUS, PUM2

Column: 41419_2018_Article_484.nxml--Ensembl_human
Genes (24): PUM2, TNRC6A, FXR1, IGF2BP2, SRSF1, EIF4A3, TIAL1, UPF1, RTCB, U2AF2, LIN28B, FUS, CAPRIN1, ELAVL1, TARDBP, EWSR1, IGF2BP1, FXR2, DGCR8, HNRNPC, ZC3H7B, LIN28A, IGF2BP3, MOV10
